Paper: PMC4799362
Gene lists read by software from the paper's tables and supplementary files (Rummagene). Names were converted to human gene symbols, whatever the organism studied; row order is not kept.

Column: ncomms10880-s3.xlsx-Positive_Hits_Primary_Screen-Unnamed_1
Caption: Supplementary Data 2Summary of positive hits obtained from Primary siRNA Kinome screen
Genes (24): CDKL2, MAP3K7, MAP4K4, NEK9, NUAK2, RIOK1, RIPK2, RIPK3, RPS6KA5, RPS6KC1, RPS6KL1, STK11, STK24, STK3, STK31, STK38L, TBK1, TESK1, TESK2, TGFBR1, TGFBR2, TLK2, TSSK2, VRK1

Column: ncomms10880-s3.xlsx-Positive_Hits_Primary_Screen-Unnamed_2
Caption: Supplementary Data 2Summary of positive hits obtained from Primary siRNA Kinome screen
Genes (9): DYRK3, ERBB4, KDR, LYN, MAP2K3, ROS1, RYK, YES1, ZAP70

Column: ncomms10880-s3.xlsx-Positive_Hits_Primary_Screen-Unnamed_3
Caption: Supplementary Data 2Summary of positive hits obtained from Primary siRNA Kinome screen
Genes (26): CCL2, COPB2, CRKL, DCK, IP6K3, MPP3, MRC2, PHKA2, PRKG2, PRPSAP1, SEPHS1, SEPHS2, SHC1, SOCS5, SPA17, SPHK2, TAF1, TAF1L, TK1, TLR4, TPK1, TRIB2, TRIO, TTN, TWF2, YWHAQ

Column: ncomms10880-s4.xlsx-SLC_family_Transporters-Data_obtained_from_Phosphosite_Reference_28_and_29
Caption: Supplementary Data 3List of phosphorylation sites in pharmacological important proteins obtained from Phosphosite
Genes (288): G6PC1, G6PC2, G6PC3, RHAG, RHBG, RHCG, SLC10A4, SLC10A5, SLC10A6, SLC10A7, SLC11A1, SLC11A2, SLC12A1, SLC12A2, SLC12A3, SLC12A4, SLC12A5, SLC12A6, SLC12A7, SLC12A8, SLC12A9, SLC13A1, SLC13A2, SLC13A3, SLC13A4, SLC13A5, SLC14A1, SLC14A2, SLC15A1, SLC15A2, SLC15A3, SLC15A4, SLC15A5, SLC16A10, SLC16A11, SLC16A12, SLC16A14, SLC16A2, SLC16A3, SLC16A6, SLC16A7, SLC16A8, SLC17A1, SLC17A2, SLC17A3, SLC17A4, SLC17A5, SLC17A6, SLC17A7, SLC17A8, SLC17A9, SLC18A1, SLC18A2, SLC18A3, SLC19A1, SLC19A2, SLC19A3, SLC1A1, SLC1A2, SLC1A3, SLC1A4, SLC1A5, SLC1A6, SLC1A7, SLC20A1, SLC20A2, SLC22A1, SLC22A11, SLC22A12, SLC22A13, SLC22A14, SLC22A15, SLC22A16, SLC22A17, SLC22A2, SLC22A24, SLC22A25, SLC22A3, SLC22A4, SLC22A5, SLC22A6, SLC22A7, SLC22A8, SLC22A9, SLC23A1, SLC23A2, SLC23A3, SLC24A1, SLC24A2, SLC24A3, SLC24A4, SLC24A5, SLC25A1, SLC25A10, SLC25A11, SLC25A12, SLC25A13, SLC25A14, SLC25A15, SLC25A17, SLC25A18, SLC25A19, SLC25A2, SLC25A20, SLC25A21, SLC25A23, SLC25A24, SLC25A25, SLC25A26, SLC25A28, SLC25A29, SLC25A3, SLC25A31, SLC25A35, SLC25A36, SLC25A38, SLC25A39, SLC25A4, SLC25A41, SLC25A42, SLC25A43, SLC25A44, SLC25A46, SLC25A5, SLC25A6, SLC26A1, SLC26A2, SLC26A3, SLC26A4, SLC26A5, SLC26A6, SLC26A7, SLC26A8, SLC26A9, SLC27A4, SLC27A6, SLC28A1, SLC28A2, SLC29A1, SLC29A2, SLC29A4, SLC2A1, SLC2A11, SLC2A12, SLC2A14, SLC2A2, SLC2A3, SLC2A4, SLC2A5, SLC2A6, SLC2A7, SLC2A8, SLC30A1, SLC30A10, SLC30A2, SLC30A3, SLC30A4, SLC30A5, SLC30A6, SLC30A7, SLC30A8, SLC30A9, SLC31A1, SLC32A1, SLC33A1, SLC34A1, SLC34A2, SLC34A3, SLC35A1, SLC35A2, SLC35B1, SLC35B2, SLC35B4, SLC35C1, SLC35D1, SLC35D2, SLC35D3, SLC35F1, SLC35F2, SLC35F3, SLC35H1, SLC36A1, SLC36A2, SLC37A2, SLC37A4, SLC38A1, SLC38A10, SLC38A2, SLC38A3, SLC38A4, SLC38A5, SLC38A7, SLC38A9, SLC39A1, SLC39A10, SLC39A11, SLC39A14, SLC39A2, SLC39A3, SLC39A4, SLC39A6, SLC39A7, SLC39A8, SLC39A9, SLC40A1, SLC41A1, SLC41A2, SLC43A1, SLC43A2, SLC44A1, SLC44A2, SLC44A3, SLC44A4, SLC44A5, SLC45A2, SLC45A4, SLC47A1, SLC47A2, SLC4A1, SLC4A10, SLC4A2, SLC4A3, SLC4A4, SLC4A5, SLC4A7, SLC4A8, SLC4A9, SLC5A1, SLC5A11, SLC5A2, SLC5A3, SLC5A4, SLC5A5, SLC5A6, SLC5A7, SLC5A8, SLC5A9, SLC67A1, SLC6A1, SLC6A11, SLC6A12, SLC6A13, SLC6A14, SLC6A15, SLC6A16, SLC6A18, SLC6A19, SLC6A2, SLC6A20, SLC6A3, SLC6A5, SLC6A6, SLC6A7, SLC6A8, SLC7A1, SLC7A10, SLC7A11, SLC7A2, SLC7A3, SLC7A5, SLC7A6, SLC7A7, SLC7A8, SLC7A9, SLC8A1, SLC8A2, SLC8A3, SLC8B1, SLC9A1, SLC9A2, SLC9A3, SLC9A4, SLC9A5, SLC9A6, SLC9A7, SLC9A8, SLC9A9, SLCO1A2, SLCO1B1, SLCO1B3, SLCO1C1, SLCO2A1, SLCO2B1, SLCO3A1, SLCO4A1, SLCO4C1, SLCO5A1, SLCO6A1

Column: ncomms10880-s4.xlsx-SLC_family_Transporters-Unnamed_2
Caption: Supplementary Data 3List of phosphorylation sites in pharmacological important proteins obtained from Phosphosite
Genes (299): G6PC1, G6PC2, G6PC3, RHAG, RHBG, RHCG, SLC10A4, SLC10A5, SLC10A6, SLC10A7, SLC11A1, SLC11A2, SLC12A1, SLC12A2, SLC12A3, SLC12A4, SLC12A5, SLC12A6, SLC12A7, SLC12A8, SLC12A9, SLC13A1, SLC13A2, SLC13A3, SLC13A4, SLC13A5, SLC14A1, SLC14A2, SLC15A1, SLC15A2, SLC15A3, SLC15A4, SLC15A5, SLC16A1, SLC16A10, SLC16A11, SLC16A12, SLC16A14, SLC16A2, SLC16A3, SLC16A6, SLC16A7, SLC16A8, SLC17A1, SLC17A2, SLC17A3, SLC17A4, SLC17A5, SLC17A6, SLC17A7, SLC17A8, SLC17A9, SLC18A1, SLC18A2, SLC18A3, SLC19A1, SLC19A2, SLC19A3, SLC1A1, SLC1A2, SLC1A3, SLC1A4, SLC1A5, SLC1A6, SLC1A7, SLC20A1, SLC20A2, SLC22A1, SLC22A11, SLC22A12, SLC22A13, SLC22A14, SLC22A15, SLC22A16, SLC22A17, SLC22A2, SLC22A24, SLC22A25, SLC22A3, SLC22A4, SLC22A5, SLC22A6, SLC22A7, SLC22A8, SLC22A9, SLC23A1, SLC23A2, SLC23A3, SLC24A1, SLC24A2, SLC24A3, SLC24A4, SLC24A5, SLC25A1, SLC25A10, SLC25A11, SLC25A12, SLC25A13, SLC25A14, SLC25A15, SLC25A17, SLC25A18, SLC25A19, SLC25A2, SLC25A20, SLC25A21, SLC25A23, SLC25A24, SLC25A25, SLC25A26, SLC25A28, SLC25A29, SLC25A3, SLC25A31, SLC25A35, SLC25A36, SLC25A38, SLC25A39, SLC25A4, SLC25A41, SLC25A42, SLC25A43, SLC25A44, SLC25A46, SLC25A5, SLC25A6, SLC26A1, SLC26A2, SLC26A3, SLC26A4, SLC26A5, SLC26A6, SLC26A7, SLC26A8, SLC26A9, SLC27A4, SLC27A6, SLC28A1, SLC28A2, SLC28A3, SLC29A1, SLC29A2, SLC29A3, SLC29A4, SLC2A1, SLC2A10, SLC2A11, SLC2A12, SLC2A13, SLC2A14, SLC2A2, SLC2A3, SLC2A4, SLC2A5, SLC2A6, SLC2A7, SLC2A8, SLC2A9, SLC30A1, SLC30A10, SLC30A2, SLC30A3, SLC30A4, SLC30A5, SLC30A6, SLC30A7, SLC30A8, SLC30A9, SLC31A1, SLC31A2, SLC32A1, SLC33A1, SLC34A1, SLC34A2, SLC34A3, SLC35A1, SLC35A2, SLC35A3, SLC35B1, SLC35B2, SLC35B3, SLC35B4, SLC35C1, SLC35D1, SLC35D2, SLC35D3, SLC35F1, SLC35F2, SLC35F3, SLC35H1, SLC36A1, SLC36A2, SLC37A2, SLC37A4, SLC38A1, SLC38A10, SLC38A2, SLC38A3, SLC38A4, SLC38A5, SLC38A7, SLC38A9, SLC39A1, SLC39A10, SLC39A11, SLC39A14, SLC39A2, SLC39A3, SLC39A4, SLC39A5, SLC39A6, SLC39A7, SLC39A8, SLC39A9, SLC40A1, SLC41A1, SLC41A2, SLC43A1, SLC43A2, SLC44A1, SLC44A2, SLC44A3, SLC44A4, SLC44A5, SLC45A2, SLC45A4, SLC47A1, SLC47A2, SLC4A1, SLC4A10, SLC4A2, SLC4A3, SLC4A4, SLC4A5, SLC4A7, SLC4A8, SLC4A9, SLC5A1, SLC5A11, SLC5A2, SLC5A3, SLC5A4, SLC5A5, SLC5A6, SLC5A7, SLC5A8, SLC5A9, SLC67A1, SLC6A1, SLC6A11, SLC6A12, SLC6A13, SLC6A14, SLC6A15, SLC6A16, SLC6A18, SLC6A19, SLC6A2, SLC6A20, SLC6A3, SLC6A5, SLC6A6, SLC6A7, SLC6A8, SLC6A9, SLC7A1, SLC7A10, SLC7A11, SLC7A2, SLC7A3, SLC7A5, SLC7A6, SLC7A7, SLC7A8, SLC7A9, SLC8A1, SLC8A2, SLC8A3, SLC8B1, SLC9A1, SLC9A2, SLC9A3, SLC9A4, SLC9A5, SLC9A6, SLC9A7, SLC9A8, SLC9A9, SLCO1A2, SLCO1B1, SLCO1B3, SLCO1C1, SLCO2A1, SLCO2B1, SLCO3A1, SLCO4A1, SLCO4C1, SLCO5A1, SLCO6A1

Column: ncomms10880-s4.xlsx-ABC_family_Transporters-Data_obtained_from_Phosphosite_Reference_28_and_29
Caption: Supplementary Data 3List of phosphorylation sites in pharmacological important proteins obtained from Phosphosite
Genes (42): ABCA1, ABCA10, ABCA12, ABCA2, ABCA3, ABCA4, ABCA5, ABCA6, ABCA7, ABCA8, ABCA9, ABCB1, ABCB10, ABCB11, ABCB4, ABCB5, ABCB6, ABCB7, ABCB8, ABCB9, ABCC1, ABCC10, ABCC11, ABCC12, ABCC2, ABCC3, ABCC4, ABCC5, ABCC6, ABCC8, ABCC9, ABCD1, ABCD2, ABCD3, ABCD4, ABCG1, ABCG2, ABCG4, ABCG5, ABCG8, CFTR, PEX3

Column: ncomms10880-s4.xlsx-Xenobiotic_Metabolism_Enzymes-Unnamed_1
Caption: Supplementary Data 3List of phosphorylation sites in pharmacological important proteins obtained from Phosphosite
Genes (101): ADH1A, ADH1B, ADH1C, ADH4, ADH5, ADH6, ADH7, AKR1C1, AKR1C2, AKR1C3, AKR1C4, ALDH1A3, ALDH3A1, ALDH3B1, ALDH3B2, AOX1, CDA, CES1, CES2, CES5A, CYP1A1, CYP1A2, CYP1B1, CYP2A6, CYP2A7, CYP2B6, CYP2C18, CYP2C19, CYP2C8, CYP2C9, CYP2D6, CYP2E1, CYP2S1, CYP3A4, CYP3A43, CYP3A5, CYP3A7, DHDH, DPYD, DPYS, FMO1, FMO2, FMO3, FMO4, FMO5, GMPS, GSTA1, GSTA2, GSTA3, GSTA4, GSTA5, GSTK1, GSTM1, GSTM3, GSTM4, GSTM5, GSTO1, GSTO2, GSTP1, GSTT1, GSTT2B, GSTZ1, GUSB, HPRT1, IMPDH1, IMPDH2, ITPA, MAOA, MAOB, MGST1, MGST2, MGST3, NAT1, NAT2, TK2, TKT, TPMT, UCK1, UCK2, UCKL1, UGT1A1, UGT1A10, UGT1A3, UGT1A4, UGT1A5, UGT1A7, UGT1A8, UGT1A9, UGT2A3, UGT2B10, UGT2B11, UGT2B15, UGT2B17, UGT2B28, UGT2B4, UGT2B7, UMPS, UPB1, UPP1, UPP2, XDH

Column: ncomms10880-s4.xlsx-Ion_Channels-Data_obtained_from_Phosphosite_Reference_28_and_29
Caption: Supplementary Data 3List of phosphorylation sites in pharmacological important proteins obtained from Phosphosite
Genes (263): ABCC9, ANO1, ANO10, ANO2, ANO3, ANO4, ANO5, ANO6, ANO7, ANO8, ANO9, APOL1, AQP2, AQP3, AQP4, AQP5, AQP8, AQP9, ASIC1, ASIC2, ASIC3, ASIC4, ASIC5, ATP10A, ATP10B, ATP10D, ATP11A, ATP11B, ATP11C, ATP12A, ATP13A1, ATP13A2, ATP13A3, ATP13A4, ATP13A5, ATP1A1, ATP1A2, ATP1A3, ATP1A4, ATP2A1, ATP2A2, ATP2A3, ATP2B1, ATP2B2, ATP2B3, ATP2B4, ATP2C1, ATP2C2, ATP4A, ATP5MC1, ATP6V0A1, ATP6V0A2, ATP6V0A4, ATP6V0B, ATP6V0C, ATP6V0E1, ATP6V0E2, ATP7A, ATP7B, ATP8A1, ATP8A2, ATP8B1, ATP8B2, ATP8B3, ATP8B4, ATP9A, ATP9B, BEST1, BEST2, BEST3, BEST4, BSND, CACNA1A, CACNA1B, CACNA1C, CACNA1D, CACNA1E, CACNA1G, CACNA1H, CACNA1I, CACNA1S, CACNA2D1, CACNA2D4, CACNB1, CACNB2, CACNB3, CACNB4, CACNG3, CACNG4, CACNG5, CACNG6, CACNG7, CACNG8, CALHM1, CATSPER3, CFTR, CHRNB2, CLCA1, CLCA2, CLCA4, CLCC1, CLCN1, CLCN2, CLCN3, CLCN4, CLCN5, CLCN6, CLCN7, CLCNKA, CLCNKB, CLIC1, CLIC2, CLIC3, CLIC6, CNGA1, CNGA3, CNGB1, CNGB3, CNTN2, CYBRD1, FLVCR1, FXYD1, GABRA1, GABRA2, GABRA3, GABRA4, GABRA5, GABRA6, GABRB1, GABRB2, GABRB3, GABRG2, GABRG3, GABRP, GABRQ, GABRR1, GABRR2, GABRR3, GJA1, GJA5, GJA8, GJB1, GJB3, GJB4, GJD2, GLRA1, GLRA2, GLRA3, GLRB, GPM6A, GRIN1, GRIN2A, GRIN2B, GRIN2C, GRIN2D, GRIN3A, HCN2, HCN3, HCN4, HVCN1, ITPR1, ITPR2, ITPR3, KCNAB3, KCNB1, KCNE1, KCNE3, KCNH2, KCNH5, KCNH6, KCNH7, KCNJ1, KCNJ13, KCNJ2, KCNJ3, KCNJ4, KCNJ5, KCNJ8, KCNJ9, KCNK10, KCNK18, KCNK2, KCNK3, KCNK5, KCNMA1, KCNMB4, KCNN2, KCNN4, KCNQ1, KCNQ5, KCNS1, KCNT1, KCNT2, KCTD18, KCTD2, KCTD5, KCTD9, MCL1, MCOLN3, MIP, MT-ATP6, NALCN, NOX1, ORAI1, P2RX1, P2RX2, P2RX3, P2RX4, P2RX6, P2RX7, PKD2L1, RYR1, RYR2, RYR3, SCN10A, SCN11A, SCN1A, SCN1B, SCN2A, SCN3A, SCN3B, SCN4A, SCN5A, SCN7A, SCN8A, SCN9A, SEC62, SHROOM2, SLC41A2, SLC46A1, SLC5A4, SLC9B1, SLC9B2, SLC9C2, STEAP3, TCIRG1, TMEM37, TPCN1, TPCN2, TRPC1, TRPC3, TRPC4, TRPC5, TRPC6, TRPC7, TRPM1, TRPM2, TRPM3, TRPM8, TRPV1, TRPV2, TRPV3, TRPV4, TRPV5, TRPV6, TTYH1, TTYH2, TTYH3, UNC79, UNC80, VDAC1, VDAC2, VDAC3
